Paper: PMC3577824
Source: Rummagene, which extracts columns of genes from supplementary tables. Genes are given as human symbols even where the study used another organism, and not in the table's order.

Column: pone.0055761.s008.xlsx-Supporting_Table_5-Unnamed_1
Caption: following the suggested protocol. Information on the predesigned and custom Pyrosequencing assays is in **Table S5**  Information on the validated CpG loci and the pyrosequencing assays. (XLSX)  Click here for additional data file
Genes (7): GPR35, GSTP1, DLGAP1, TACSTD2, ARHGAP8, BMP4, RASSF1

Column: pone.0055761.s005.xls-Supporting_Table2-G-protein_coupled_receptor_signaling_genes
Caption: ‘liver damage’ (2 genes), ‘liver necrosis/cell death’ (4 genes) and ‘liver cirrhosis’ (33 genes) (**Table S2**)  Top canonical pathways of the potential 10,315 DM loci in HCC. (XLS)  Click here for additional data file
Genes (165): GPR35, P2RY4, PDE6B, FZD8, OPRD1, MC3R, GRM8, HCRTR1, CMKLR1, CNR1, ADCYAP1R1, CALCR, TRHR, GPR50, HTR2C, CCR6, GHRHR, PIK3R5, PDE2A, CCR3, CELSR1, GPR174, CREB5, VN1R4, ADCY5, NPBWR2, PDE4D, ADGRF3, ADGRA1, NPR3, CCR9, CHRM3, GPR32, LPAR2, TACR2, FPR3, ADCY10, PLCB2, CX3CR1, FSHR, RAP1GAP, EDNRB, OPRL1, HTR2A, PIK3R6, GPR63, NMUR2, BRS3, HCRTR2, LPAR5, GRM1, LHCGR, NPFFR1, RXFP1, PDE4B, C3AR1, ADGRE3, ADGRG5, GPR20, CASR, PIK3CD, NTSR1, ADGRB1, PRKAR1B, RGS10, RGS4, FPR1, TAS1R2, HTR1F, CCKAR, ADORA2A, ADGRG4, GNAS, GPR4, DRD2, FZD7, GLP2R, OPN1LW, GRM5, MTNR1B, FFAR2, CHRM2, GRM4, HRH1, PRKAG2, NPY5R, GRM6, P2RY12, GPR12, GPR132, GPR31, FPR2, GPR61, FZD5, HTR1E, CCR5, ADGRF4, ADRB1, CXCR2, OPN1SW, HCAR2, RGR, HCAR3, ACKR1, MC5R, OPRM1, PDE1A, GABBR1, PDE1C, OXGR1, NPY1R, ADGRE1, QRFPR, PIK3CG, PTGER3, HRH2, AVPR2, GNAL, MC2R, VN1R2, ADGRL3, CHRM1, OPRK1, P2RY10, CAMK2A, GPR141, LPAR3, ADRA1D, HTR5A, DRD3, EDNRA, LPAR1, SSTR4, PDE10A, CALCRL, GPR179, PLCB4, MTNR1A, GIPR, NPY2R, FZD1, DRD5, CMKLR2, GRM3, AKT3, GNA11, FFAR1, PDE3B, CXCR1, CCR1, MC4R, GPR84, FYN, PDE9A, GPR68, CYSLTR1, GPR142, ADGRE2, ADGRL4, GPR45, GPR148, TAAR1, PDE6H, CCR2, XCR1

Column: pone.0055761.s005.xls-Supporting_Table2-cAMP-mediated_signaling
Genes (70): HCAR2, PDE4D, GNAS, NPR3, ADRB1, PKIB, PPP3R2, MC2R, PDE10A, RGS10, PDE2A, CNGA3, ADCY10, OPRM1, CNGA2, TAAR1, XCR1, NPY1R, CREB5, CAMK2A, LPAR1, OPRK1, GRM6, PDE6H, FSHR, LHCGR, HRH2, DRD3, HTR1E, PDE3B, P2RY12, PDE6B, GNAL, MC5R, FPR2, GRM3, GRM4, GRM8, CHRM1, OPRL1, PKIG, CHRM2, PTGER3, PDE9A, RAP1GAP, OPRD1, ADORA2A, HCAR3, HTR5A, CXCR2, FPR1, MC3R, PKIA, CHRM3, RGS4, DRD2, DRD5, MC4R, ADCY5, HTR1F, CNR1, PDE4B, CNGA4, CNGB3, PDE1C, PDE1A, AVPR2, GABBR1, PRKAR1B, CNGA1

Column: pone.0055761.s005.xls-Supporting_Table2-cytokines_in_mediating_communication_between_immune_cells
Genes (25): IL17F, TNF, IL22, IL5, IL36A, IFNA13, CSF2, IL24, IL36G, IL23A, IFNA4, IFNL1, IL26, IL37, IL17A, IL36RN, IL25, IL38, IL6, IL3, IL36B, IFNA7, IFNA8, IL12B, IFNG

Column: pone.0055761.s005.xls-Supporting_Table2-liver_hepatitis
Genes (29): GSTP1, ABCC2, OPRM1, TNF, DRD2, CCR5, HGF, PTPRC, IFNL3, IL6, CCL7, IFNG, RASSF1, PDE4D, PPP3R2, CTLA4, CCL4, MMP9, CCL8, LGALS9, PDE3B, APOA2, SLCO1B1, INS, GABBR1, DRD5, LEP, AMY2B, IL5

Column: pone.0055761.s005.xls-Supporting_Table2-liver_cholestasis
Genes (10): SLCO1A2, ADH1C, HGF, UGT2B15, IL6, GGT1, SLCO1B1, TNF, MGST1, ABCC2

Column: pone.0055761.s005.xls-Supporting_Table2-liver_cirrhosis
Genes (33): LEP, FBLN2, CCR1, CACNA2D4, IL5, GSTP1, NOTCH4, TNF, HGF, CCL8, EDNRB, CD40LG, CCL7, IL3, ADRB1, MMP9, RASSF1, AVPR2, SLC51B, CCR5, IL6, MNDA, FGF1, FRZB, CACNA2D3, IL7R, IL17A, KRT18, CTLA4, APOA2, PDGFRB, CXCR4, INS
